Paper: PMC3039798
Gene lists read by software from the paper's tables and supplementary files (Rummagene). Names were converted to human gene symbols, whatever the organism studied; row order is not kept.

Column: 6605994x4.doc-0-Diseases_and_Disorders
Caption: Click here for additional data file
Genes (249): ABL1, ACO2, ACTA2, ADGRG1, ADGRL1, ADM, ADSS2, AEBP1, AHNAK, ANXA7, AP1S2, APOD, APOLD1, ARMCX2, ARPP19, ASAH1, ASS1, ATP6AP2, BAAT, BCL11A, BDH2, BECN1, BST2, BZW1, C3, CA14, CAMLG, CAPG, CARD16, CASP1, CAV1, CCDC50, CCND1, CCNG1, CCT2, CCT5, CCT6A, CCT8, CD164, CD53, CD79B, CDC25B, CDKN1B, CEMIP2, CES1, CNBP, CNIH1, CNN2, COL18A1, COL22A1, COL4A1, COL4A2, COX7B, CPE, CPN1, CPT1C, CREG1, CRK, CTDSPL, CTNNB1, CUL4A, CXCR4, CYC1, CYCS, DDX5, DLL3, DNAJA1, DNAJB1, DNAJB6, DPP4, DSTN, DYRK1A, EIF2S3, EIF4E, EIF4G2, FABP5, FAM174B, FAM3C, FCGRT, FDPS, FGFR1, FHL2, FN1, FNTB, FOXO1, FRZB, FXYD5, GCSH, GHRHR, GINS2, GLO1, GNE, GPI, GTPBP4, H2AJ, H3-3A, H3-3B, HAND1, HEXB, HMGB1, HMGCR, HMGN1, HNRNPK, HNRNPU, HPGD, HSD3B2, HSPD1, HTRA1, ICAM2, ID1, ID3, IER3, IER5, IFI16, IFITM2, IGF2BP2, IGFBP7, IL1RAP, IMPA1, IPO5, IRAG1, JAG1, JAM3, JUND, KLF5, KLF6, KPNA2, LEF1, LGALS3, LRPAP1, MAF, MAPRE1, MBP, MC1R, MCAM, MCL1, MDK, MELTF, MEX3C, MGMT, MGST1, MIA, MID1, MLLT10, MMP8, MOAP1, MRFAP1, MT1A, MTHFD1, MYO10, NBN, NCOA4, NOL7, NPC1, NPDC1, NPEPPS, NPM1, NQO1, NR4A3, NUDCD2, ODC1, OLFM1, PCBD1, PDLIM3, PDLIM4, PDZRN3, PFKP, PHLDA2, PLAAT3, PLCD1, PLK2, PMEPA1, PNOC, PPP1CC, PPP2CA, PPP2R1A, PRDX1, PRDX2, PRKAR1A, PRKCH, PRNP, PSMA2, PSMB5, PSMC1, PTGES3, PTP4A1, PTP4A2, PTPN1, PTPRM, PUS7L, PXN, PYCARD, QPCT, RAC1, RAD23B, RASIP1, RELN, RFLNB, RNASEH2C, RNLS, RPL15, RPL22, RPS15, RRM2, RYK, S100A10, S100B, SCARB2, SDC2, SDCBP, SEMA3B, SERBP1, SERPINF1, SERTAD2, SET, SFPQ, SH2B3, SH3BP5, SHOX, SIX1, SLC45A2, SMAD2, SMN1, SNAI2, SRSF1, ST6GAL1, STOX1, SULT1A2, SYNGR1, TFF3, TGFBI, TGIF1, TIMP3, TMED10, TNC, TOMM20, TSPAN8, TYMS, TYRP1, UBE4A, UQCRQ, USP13, VCAN, VCL, XRCC5, YWHAB, YWHAH, YWHAZ, ZMYND8

Column: 6605994x5.doc-0-Supplementary_Table_S4
Caption: Click here for additional data file
Genes (216): ABCC5, ABL1, ACTA2, ACTN1, ADGRG1, ADGRL1, ADM, ADNP, AEBP1, ANXA7, ASAH1, ASAP2, BCL11A, BECN1, BST2, C3, CALM1, CAPG, CAPN2, CASP1, CAV1, CCND1, CCNG1, CCT2, CCT5, CCT6A, CCT8, CD164, CD53, CD79B, CDC16, CDC25B, CDKN1B, CDKN1C, CES1, CNBP, CNN2, COL18A1, COL4A1, COL4A2, CREG1, CRK, CTDSPL, CTNNB1, CUL4A, CXCR4, CYCS, DDX5, DENND2D, DNAJA1, DNAJB1, DNAJB6, DPP4, DSTN, EIF4E, EIF4G2, ERH, ERO1A, FABP5, FADS1, FCMR, FGFR1, FHL2, FN1, FNTB, FOXO1, FRZB, FXYD5, GHRHR, GLO1, GNE, GPI, GPNMB, GTPBP4, HAND1, HERPUD1, HEXB, HIRA, HMGB1, HMGCR, HMGN1, HNRNPA2B1, HNRNPK, HNRNPU, HPGD, HSPD1, HTRA1, ICAM2, ID1, ID3, IER3, IFI16, IGFBP7, JAG1, JAM3, JUND, KHDRBS1, KLF5, KLF6, KPNA2, LEF1, LGALS3, LRPAP1, LSAMP, MAF, MAP1LC3B, MAPRE1, MBP, MC1R, MCAM, MCL1, MDK, MELTF, MGMT, MGST1, MIA, MLLT10, MMP8, MOAP1, MT1A, MTHFD1, MTPN, MYO10, NBN, NCOA4, NPC1, NPDC1, NPM1, NQO1, NR4A3, NT5E, ODC1, PDCD5, PDLIM4, PHLDA2, PLAAT3, PLCD1, PLK2, PMEPA1, PMPCB, PNOC, PON2, PPIB, PPP1CC, PPP2CA, PPP2R1A, PRDX1, PRDX2, PRKAR1A, PRKCH, PRNP, PSMB5, PSMC1, PTGES3, PTP4A1, PTP4A2, PTPN1, PTPN12, PTPRM, PUS7L, PXN, PYCARD, RAB1A, RAC1, RAD23B, RAP1B, RBBP7, RELN, RNLS, RRM2, RTKN2, RYK, S100A10, S100B, SDC2, SDCBP, SEMA3B, SEMA4C, SERBP1, SERPINF1, SERTAD2, SET, SH2B3, SH3BP5, SHOX, SIX1, SMAD2, SMN1, SMNDC1, SMURF1, SNAI2, SRSF1, ST6GAL1, STAU1, SUGT1, SYNGR1, TACC2, TFF3, TGFBI, TGIF1, TIMP3, TMX1, TNC, TNFRSF19, TSPAN8, TXNL1, TYMS, TYRP1, UBE2K, VAPA, VCAN, VCL, WDFY1, XRCC5, YWHAB, YWHAZ
